Paper: PMC11041750 (part 2 of 3)
Source: Rummagene, which extracts columns of genes from supplementary tables. Genes are given as human symbols even where the study used another organism, and not in the table's order.

Column: 44161_2022_208_MOESM3_ESM.xlsx-CD4_T_cells_-_C3_DEG-CD4_T_cells_-_C3_DEG
Genes (594): DNAI7, CTSL, POF1B, ISG15, C12orf75, FGD2, H2AC21, AUTS2, CHST12, LTB4R, CD83, PROK2, MCTP1, TRIM2, CYBA, IFITM1, H2AJ, TIGD4, ABCF1, BMP2K, B3GNT8, H2AC11, ICOS, BCL2A1, FOS, ROMO1, TOX2, NFIL3, GLIPR2, FTH1, ANXA1, RAVER2, RSAD2, FOXM1, RAB31, TXN, SLAMF1, QPCT, CFAP70, TIMP1, CD82, PERP, ADARB2, SOCS1, FBLN7, SNCA, DUSP6, ADRB2, DKK3, IER2, OAS1, CDK2AP2, FAM241A, CCDC180, SYNE2, CSKMT, PPP2R5C, XAF1, PAG1, ITGB2, CAST, SLC4A10, IFI30, UQCC5, GOLGA6L10, FASLG, RGS2, RAB13, STOM, JUND, TSPYL2, PAXX, IFI16, H1-2, RAB27B, CD86, PEAK1, ABI3, PDE7A, XCL1, KLRB1, TPI1, NR4A2, GOLGA6L9, TOP2A, ARHGAP18, H4C4, ERICH6, CD81, EMB, ADAM8, HERC1, AGTRAP, EIF2AK2, ACTB, REC8, CCL5, CD4, B2M, CHRNA5, LEKR1, SAT1, BDP1, PHPT1, CD6, H2AC4, PLAAT3, C20orf204, TGFB1, BAX, SGK1, LGALS1, BHLHE40, ALOX5AP, CD93, LY6E, METRNL, JUN, CIMAP1B, CD300A, EML4, ATP5F1E, IL4I1, APOBEC3H, STK17A, IFI44L, CDC42EP3, TAGLN2, ERP27, KISS1R, MCTP2, IQGAP1, ADGRB1, SIK1, NR4A3, SKIL, PLK2, ZNF135, IFNL1, ATP2B1, TBXAS1, PGLYRP2, SETD7, PTPN22, TNRC6B, ID1, DNM3, FSIP1, BOLA2B, CPT1B, IFI6, ULBP2, ST8SIA4, U2SURP, NEDD9, YWHAQ, RUNX2, MMP25, CD99, STX11, SLC4A7, PGK1, S100A4, TLR6, CAGE1, PARP14, TMPRSS3, IL33R, ASB2, CSRNP1, TPRG1, CKLF, ADGRE5, ISG20, EIF2S2, BCL6, MIF, SLF1, RGL1, LZTS1, TUT4, PPP3CA, DAPK2, FAS, CD70, CCDC186, IL23R, TPT1, TNFRSF12A, PPM1K, ZNF267, AGAP9, LTC4S, TMX4, SPA17, TNFAIP3, ERN1, CLEC2B, CPEB3, PLSCR1, IL18R1, VWDE, TSHZ2, SPRED2, TP53I3, BEST1, SLC2A3, IGFBP4, NBEAL2, ARHGAP15, CWF19L2, TNFSF10, DNAJC1, SLC39A10, JAML, NFKBIZ, TNFSF9, TUBA1A, BBOF1, SAP25, PMEPA1, REL, CCR2, SPATS2L, MPP1, RWDD1, CD96, ZCCHC18, A1BG, RGS18, RNF145, ZFP36L2, DISP1, WHRN, SYCE1L, IFITM2, NPIPB11, CFAP54, PSME2, HOPX, H2AC6, ZFP28, SLC27A2, PLPP2, PTGER4, PHLDA3, H4C16, SPMIP8, RGPD6, CD68, IFIT3, TCF7L2, C12orf57, REXO5, PCM1, GALNT6, CLU, SIT1, NUDT14, RASL11A, ADAM19, S100A2, GPAT3, NOCT, PTMA, CCR5, KIF18A, S100A6, BTG2, FAM234B, CCDC30, CPNE7, VEGFA, SEPTIN11, ENO1, FAM107B, DPF3, CEP290, AURKA, PET100, H2AC18, SLC7A5, CD2, SGCE, GPI, CD44, DUSP1, BLOC1S1, GALNT8, CRIP1, CCNA2, ZNF791, THEMIS, CD69, EIF3CL, PLCL1, DSE, PLAAT2, PLXNB2, CEBPZ, TAGAP, IGFLR1, TMEM107, DPP4, TCF25, PTCH2, SCML4, ATP8B4, NR4A1, IFI27, GPC1, MYL11, SREK1IP1, LDHA, CLIC1, POLR2L, DENND3, H3C1, TOX, CFD, FOSB, NCF4, SPDYA, HMGB3, TLE1, CEBPD, SIRPG, ARID5B, HIP1, TNFSF4, RASGEF1B, KLHL25, AHI1, RABGAP1L, FBXL13, NHS, KLRG1, ZNF850, RADX, ESM1, ARPC1B, MT-ATP8, H2BC3, LDLRAD4, NR3C1, GLIPR1, CXCR4, METTL24, LSR, NEFH, PPP1R14B, CCL20, NIBAN1, UPF2, ST8SIA1, CTSA, DDIT4, NKD1, S100A10, CSGALNACT1, RHOB, NCF1, ABCA1, GZMM, RELB, H2AC19, PLAUR, PARP8, MCL1, SENP7, TSC22D3, NPIPB3, LGALS3, ARAP2, NDUFA3, MT2A, ANKRD55, PTPN13, CXCR3, H2AC12, CEP112, ULBP3, EOGT, NCF2, ARPC5L, GNG2, PAK3, LYAR, PLD1, CPNE5, HLA-DMB, PLP2, SRGN, CAMK1, MYL6, CHAC1, NHSL2, TAB2, ZNF440, ATF3, BACC1, RGCC, HLA-A, CACNA2D4, JCHAIN, SAMSN1, IFT70A, THBS1, ACTN4, GPR171, KIFC3, TPM4, CDKN1A, ABLIM2, KIF23, CAPG, ATP5ME, SMARCD3, CCDC34, EMP1, PPP1R15A, ABCG1, PHACTR2, TNFSF13B, TMSB10, MS4A6A, TNF, MSN, ANKRD12, STK17B, ZNG1F, GOLGA4, ZNF80, SEMA7A, MSL3, OXNAD1, ID2, CD40LG, GPR183, COX17, PRRT2, IQGAP2, TNS4, H3C2, PTMS, CTH, MFSD2A, DENND6B, LRRC37A3, ZFR2, EMP3, FGL2, GADD45G, GBP5, PIK3R6, TENT5C, MCC, EIF5B, PFN1, CTSB, FGD6, CENPE, MXRA7, HAVCR2, FMO5, HNRNPLL, RNF213, LPIN2, MGAT4A, SOCS3, BMF, PLAAT4, GOLGB1, BUB1, RASA3, CPLX1, MACF1, DYNLL1, MLLT3, ANKDD1A, CCR6, KLF6, MYO1F, MT-ND2, MCAM, IFNGR1, SAMD3, S100A11, FKBP11, LTB, RESF1, TGFBI, RASD1, FXYD1, GZMA, CD320, FKBP2, OSM, TUBA1C, CREM, NFKBIA, AREG, CD52, ADAP2, IQCK, ABCB1, EPSTI1, LAT2, VIM, PLEC, FAM133B, ZFP36, CYP2E1, MATN2, MT-ND6, ODC1, PDCD1, KIF21A, CEP350, SHTN1, TMEM191B, MTIF3, ANXA5, SUPT3H, LMNA, TRIO, H2AC14, GAS7, LST1, OSBPL1A, PDCD4, LRRC63, PLEKHH2, CCR1, ADCY4, KTN1, FAM177A1, HCST, TBC1D3L, RBPJ, MT-ND3, TLN1, SMAD7, FHIT, NDUFB1, AKAP9, WDR74, ZBTB38, IER5, PHLDA1, GOLGA6L4, HLA-C, SPINK2, HTRA1, ERMN, ITM2A, CTSH, ITGA1, APOBEC3G, TGFB1I1, HLA-DPA1, COL5A3, ARL4C, TTC21A, INPP4B, KIF9, CD7, SMIM11, CSF2, PTPRE, ATP2B4, DDAH2, RNF19A, SLC2A6, RGS16, EGR3, CLIC3, GK5, C1orf162, CLDN15, KIR3DL2, E2F2, SDC4, PDE4A, SP110, SYTL2, CXCR6, PLCB1, EPAS1, LETM2, HBEGF, IL18RAP, LPGAT1, JUNB

Column: 44161_2022_208_MOESM3_ESM.xlsx-CD4_T_cells_-_C4_DEG-CD4_T_cells_-_C4_DEG
Genes (101): LIMS1, NSG1, RBP5, SLC26A1, MYBL1, TEX9, ERN1, SERINC5, RAI14, AKNA, GUCA1B, CFH, FLNA, PCM1, LTK, PREX1, SPTBN1, RASSF6, PTGER2, IL7R, DST, ARHGAP25, MAF, SCART1, SLAMF1, PTGDS, LTB, FUT7, PDE4D, CAST, TGFB1, CISH, SLC22A15, MYO1G, GSTK1, RDH5, AQP3, EEF1G, IL4I1, BHLHE40, PTPN13, IFI16, C1QTNF6, MT-CO2, KIFC1, USP10, G0S2, RORA, PLXNA4, COX17, COL5A3, B2M, TTC39C, CR1, TNFSF13B, KLRG1, RABGAP1L, PDCD4, EEF2, RACK1, CD7, FLT3LG, TPR, IFTAP, YWHAH, NEFL, GPR65, MYO1F, PAG1, SIGLEC9, COLQ, LGALS3, NME2, TRADD, HLF, LTC4S, PBXIP1, AUTS2, KLRB1, HMGN5, MT-CO3, FKBP11, GPR25, COL9A2, CCR6, NPDC1, NTN4, ARHGAP15, MDFIC, TRABD2A, BCL2, MAP3K1, SIRPG, CCR2, ADAM23, RORC, CFAP36, CIRSR, MATN2, GPR15, ARMH1

Column: 44161_2022_208_MOESM3_ESM.xlsx-CD4_T_cells_-_C5_DEG-CD4_T_cells_-_C5_DEG
Genes (264): ANTXR2, F5, TPX2, LDLRAD4, BUB1B, SUOX, MXD4, PPIL6, GBP5, CD7, DENND6B, RHOC, CTRL, BGLAP, LKAAEAR1, ANXA2, LIME1, FANK1, APOA1, ZYX, AVPI1, TRIM22, CAMK1, ANKS1B, COXFA4L2, HLA-DOA, TMEM240, SETD7, ARMH1, KIF15, H2BC13, SAMHD1, RB1CC1, PFN1, PRG4, MAP3K1, LAIR2, CCDC141, STAM, TNFRSF1B, MCL1, RASGRP4, REC8, NRIP3, ARAP3, COL9A2, TMT1A, BNIPL, HPGD, B2M, SERPINB1, GADD45A, HMMR, RNF214, CPNE2, HERC1, DOK2, ZCCHC24, RHOXF1, VAV3, MCAM, LGALS1, MYO1G, KIF11, MLLT3, CADM1, OPTN, ACTG1, BCL3, FAM107B, RTKN2, YWHAH, NME2, NEB, DUSP19, RBMS3, SPOCK2, DNAAF4, LEKR1, S100A4, MGP, GPI, COX17, ANXA5, TRIO, UTS2, MAL, SIT1, PET100, TTN, GBP2, UAP1L1, LMNA, FAS, FOXP3, CSF2RB, CD74, LYZ, PREX1, TIGIT, CPA5, FGL2, LRRC2, UCP2, PHTF2, GSDMA, SRRM5, ZMYND12, ANTKMT, IRAK3, SLC16A10, PIM2, TBC1D4, CTLA4, CD27, POU2F2, TIMP1, ARPC1B, CCR9, BATF, PAQR6, GATA3, HLA-DRA, SLFN5, PGK1, ZFP28, TMX4, CTSC, PLEKHG1, ITM2C, LAMP3, SLAMF1, CCL20, LGALS3, BIRC3, TAB2, SH2D2A, KLHL34, FHL3, SRGAP3, PHLDA2, CASK, GLCCI1, HLA-DQB1, NPHP3, CCR10, SWAP70, IFI27L2, GSTA4, PLXNA2, ATP2B1, DYNLL1, VIM, CD68, NEDD4L, HLA-DRB1, CTTNBP2NL, FCRL1, PYHIN1, ENO1, B3GNT8, PBXIP1, PARP14, PRDM1, CCR4, FLVCR2, ATP1B1, ATP2B4, DNAH8, NUSAP1, UPP1, PTTG1, BCAS1, LAYN, CCR6, CEACAM4, TYMP, IL1R1, FUT7, FLNA, FXYD2, DUSP4, CD70, SYTL3, NCOR2, IL2RB, HSP90AB1, SHCBP1, SLC7A5, KIAA0040, SRGN, NDUFB1, HLA-DPB1, TTC39C, H3C3, MARVELD1, SLC49A3, FCMR, LAMC3, RAB37, AKNA, BMAL2, FAM89B, SYNE2, IL32, SPI1, ZNF703, FAM167B, HSPA1A, TPM4, NOTCH4, SIRPG, CLIC1, MAK, ZBTB38, CEP78, NINJ2, SELP, HACD1, CD59, TNFRSF4, GAPDH, ICA1, HLA-A, ARID5B, TENT5C, FOXP1, CEP55, TAFA2, IQGAP2, IL10RA, RORA, SPRED2, TNFRSF9, CD33, SLC16A6, ETS1, CCDC136, HHEX, LRRC32, NSA2, HDAC9, CDC25B, NIBAN1, THEM4, HLA-DMA, ST8SIA6, CCR8, CLEC7A, PLK1, IKZF2, IL2RA, CMTM6, EZR, MT2A, TNFRSF18, HOXB7, TMSB10, SPTAN1, FCRL3, LFNG, C12orf75, PHPT1, SHMT2

Column: 44161_2022_208_MOESM3_ESM.xlsx-CD4_T_cells_-_C6_DEG-CD4_T_cells_-_C6_DEG
Genes (132): TLN1, CD82, CDK2AP2, RABGAP1L, LTB, ITGB1, TTC39C, NPDC1, FLNA, G0S2, PBXIP1, TBXAS1, ITGB2, ARHGAP15, ERMN, TUBB4B, NIBAN1, KIF14, LGALS1, FUT7, MYO1G, LPIN2, ANXA5, MTIF3, HLA-DQB1, TNFSF10, LIMS1, CCR3, HMGN2, ASPM, KIF15, ZDHHC23, CD5, ACTG1, FXYD5, LMO4, ZYX, CD52, PPP2R5C, UCP2, ADGRE5, SPTAN1, NINJ2, B2M, TPPP, CNN2, GATA3, YWHAH, CDC25B, CD226, NBEAL2, CACNA1H, AIRE, CTSA, ATP2B1, KIFC1, ANXA1, TRADD, PLAC8, RORA, DOK2, RASA3, ADCY4, ATP2B4, GAPDH, C12orf75, ID3, TAGLN2, ARPC1B, CLDND1, IL9R, STOM, CCR4, MYH9, DYNLL1, SAMHD1, MYADM, VIM, SNCA, PFN1, PLP2, NME2, LMNA, IFI6, GARNL3, NHERF1, TGFB1, MYO1F, GSTK1, TUBB, H4C3, GLIPR1, MSN, PAG1, CRIP2, PI16, CCR10, EMP3, S100A10, SEPTIN11, COX17, H2AZ1, CORO1B, CENPE, IQGAP1, AHNAK, HLA-C, GPR171, TMSB10, E2F2, CD99, HLA-DRB1, HLA-DPB1, HSPA2, EDA2R, GLIPR2, RGCC, LIME1, S100A11, CD14, CD109, NR3C1, CDCA8, FAM107B, YWHAQ, FXYD7, ADAM8, CRIP1, OPTN, MXD4, NCF2, THOC3

Column: 44161_2022_208_MOESM3_ESM.xlsx-CD4_T_cells_-_C7_DEG-CD4_T_cells_-_C7_DEG
Genes (245): CEBPD, DCDC2B, CXCR1, PLAAT2, EOMES, FGFBP2, SH2D1B, LCP1, CCL5, YWHAQ, PIERCE1, SEPTIN4, CTBP2, CXCR2, CACNA1C, NCR1, ZNF221, CNNM1, CYBA, GZMH, BRICD5, TBX21, B3GNT8, SHISA4, ABHD17A, TMEM63C, PODXL, LPCAT1, LCNL1, KLRC2, GNLY, EPHX4, MYL9, KIR2DL3, BMF, RRM2, KIR3DL2, ALDH2, CD99, OTOF, TPST2, MYO1G, KIR3DL1, CHD2, PIK3R1, TGFB1I1, ATP9A, DYNLL1, SLC4A10, C12orf75, JSRP1, MUC12, VCAN, PLAAT4, ARPC1B, OAZ3, COLGALT2, SYNM, UTRN, GALNT3, CCL4L2, FSIP1, KLRK1, AGAP9, KCNK5, NFIL3, MARCHF10, LEKR1, CDC50B, SERF1B, EPN2, CIMAP2, ADGRG5, SMIM11, MYO1F, RUNX3, CPEB3, FGR, PRX, AVPI1, ZNF683, XCL2, PTPN6, CMKLR1, KIR2DL1, AKAP9, KLRG1, FANCB, DYSF, B3GAT1, CD160, BTBD8, GSTP1, SYNGR1, ITGAL, CLIC1, ARPC5L, GZMB, AKNA, IL7R, NHERF1, S100A5, FCRL6, PALLD, SIRPB1, XBP1, KLRC4, PER3, CD81, IKZF3, PINLYP, ZNF80, BDP1, PLAT, LITAF, CREBRF, ITGAM, LOXL2, BMP8B, YJEFN3, APOA1, ARHGAP26, RGPD2, PATL2, CCDC154, EMP3, AIFM2, B2M, SYTL2, NKG7, CAMK4, CX3CR1, ABI3, ADAMTS1, TGFB1, ZNF502, CYP46A1, NMUR1, PLEK, PHIP, CRTAM, C1orf21, DBN1, RASSF6, AOAH, SPDYE5, SPON2, MSN, ULBP3, CTIF, AKR1C3, PLAAT3, CCL4, RGL1, PDGFD, STOM, MAK, HCST, C13orf46, S1PR5, PER2, PRF1, IL18RAP, ARHGAP25, EPHB6, SLC43A2, MPEG1, SIGLEC10, KLRC3, CDK2AP2, FASLG, ITGB2, CHST12, PSMA8, KLRC1, APMAP, CD93, CST7, CD244, PRSS23, NME8, SLC4A4, ARL4C, EFHD2, PTGDR, PPBP, ERRFI1, CCDC121, IFI27, TLN1, TGFBR3, LYN, SGCD, TNFSF9, NPIPA9, CXXC5, MIDN, SLA, SAMD3, SLC16A6, TYROBP, CTSC, NUDT11, DAPK2, MISFA, GNG2, ANKRD9, HLA-C, ZBTB16, CYRIA, SIK1, RIF1, ADGRG1, RASSF4, NEXMIF, MATK, SLC5A2, GZMM, TUT4, FCGR3A, ACOT11, FEZ1, TTC38, PPIL6, HSPA6, FXYD2, PILRB, PREX1, PAXX, STYK1, RTP5, SYCP2, CTSW, SLC1A7, NCAM1, NUAK1, ASCL2, FLNA, CMC1, ARK2C, PRKAR2B, CNR2, KLRD1, PASK, SYNE1

Column: 44161_2022_208_MOESM3_ESM.xlsx-CD4_T_cells_-_C8_DEG-CD4_T_cells_-_C8_DEG
Genes (242): DUSP2, ARPC1B, ARHGAP25, H2AC14, CCND1, IFIT3, PDCD4, C18orf54, TXNIP, SH3RF2, LITAF, STOM, ATP5F1E, SLFN5, PARP8, F2R, CBLB, ATP2B4, POU3F1, PECAM1, CSF2, WHRN, PC, MX1, SLC4A4, ATAD5, FCMR, IGFBP2, SYCE1L, FAM171B, BTBD8, PPP2R5C, ZNF532, HLA-DRB5, C6orf52, PRF1, CCL5, ARPC5L, PARP14, FASLG, BMF, RFC3, IKZF3, MT1F, ENO1, RNF213, KLHL13, NR4A3, NCEH1, PACSIN1, GALNT8, EFNA5, AKNA, SAMD9L, CELF6, HLA-C, GSTP1, IL10RA, SEPTIN4, PLAAT3, ISG20, ANKDD1A, ID1, GIMAP4, STK17B, SESTD1, HCST, SEMA4A, ZBTB38, PEAK1, FXYD2, CYBA, TPST2, SH2D1A, NEDD9, CCL4L2, RABGAP1L, ZNF221, PRR5L, ARAP2, CD27, GAS1, ZNF530, PYHIN1, CD2, FAS, FABP5, TPRG1, HMOX1, LAMP3, KLRG1, DDX60, CD81, SULT1A3, PPBP, BUB1B, ST8SIA4, CLDND1, ITGAL, PTPN6, ESM1, CPNE7, DNAJC1, NR4A2, CRTAM, CDCA2, TOX2, EOMES, PARVA, SPATS2L, NHERF1, NINJ2, PASK, LYST, PDCD1, DNM1, MCTP1, CEP55, GBP1, FHL3, APOBEC3C, APOA1, FOXRED2, SP110, SHISA4, ITGA4, CLIC1, CEP78, SLAMF7, TBC1D8, CCR5, TOP2A, NDUFB1, LIME1, TGFB1, KNL1, GNG2, ITGA6, ABHD17A, MYB, STYK1, PZP, MAP3K8, IQGAP2, NAV2, NUTM2D, CHST12, SIX5, AGAP1, IFI16, C1orf21, BOLA2B, PLCG2, PLPP2, CALML4, PTPN22, DTHD1, PTGDR, ZNF35, A2M, GPI, FYN, ISG15, H3C1, HLA-DPA1, IRF1, INKA2, OGN, KIF4A, NKG7, MYH9, SYNE1, RESF1, HSPA12A, SAMD3, PDLIM7, PLAC8, HLA-DMB, GZMA, HLA-DQB1, KLRK1, CNN2, RTP5, MAP10, ROMO1, TRIM22, COTL1, GZMK, CCL3, CMC1, UPP1, H2AC18, STAT1, MELK, TBX21, CACNA1C, HLA-A, UTRN, NREP, EVC2, CLDND2, PSME2, FCRL3, OPTN, SLC27A2, STK17A, IFT70A, ITGB2, C12orf75, ITM2A, THEMIS, CST7, KIF11, CENPF, CAV1, BACC1, GFOD1, PLAAT4, SEMA7A, PAXX, PFN1, HLA-DPB1, VCAM1, GZMM, GBP4, PGK1, B2M, HNRNPLL, CD93, PREX1, IL2RB, GPR174, YWHAH, NRIP3, CD84, CNTLN, ICAM1, CD99, SEPTIN11, CD160, IER3, SPTBN1

Column: 44161_2022_208_MOESM3_ESM.xlsx-CD4_T_cells_-_C9_DEG-CD4_T_cells_-_C9_DEG
Genes (29): LY6E, ZBTB35, MX2, EPSTI1, DDX60, SP110, STAT1, RNF213, CREBRF, TIAM2, SAMD9L, TRIM22, ISG15, IFITM1, EIF2AK2, IFI44L, IFI16, PARP9, HERC5, IFIT1, XAF1, IFI6, SLFN5, IRF7, ISG20, MX1, RSAD2, OAS1, GIMAP4

Column: 44161_2022_208_MOESM3_ESM.xlsx-CD4_T_cells_-_C10_DEG-CD4_T_cells_-_C10_DEG
Genes (217): GIMAP4, SELENOP, MEF2C, GATA2, MT-ND2, HLA-DRA, TNFSF10, BCAT1, MS4A2, ATP10D, NRGN, IRAK3, TPSB2, HOXA10, IFITM2, IGFBP2, SOX4, MACF1, CCNG2, NRARP, TBXAS1, SV2B, POU2F2, CD33, ACER2, HDC, KLHL13, LOXL3, FTH1, GALNT3, RAB31, HBA1, EMID1, REXO5, LYZ, GLUL, MDK, ZEB2, ZFP36, GCSAML, COX17, MPEG1, PDLIM7, G0S2, TLN1, ICAM1, MCTP1, VWA5A, FES, IFI30, PET100, TMEM176A, BACE2, TOX2, NHLRC1, TOX, BMP2K, KIT, BMAL2, PTK2, C19orf38, TICAM2, SLC18A2, TTC7B, IFTAP, MARVELD1, CPT1B, TNFRSF12A, CD109, EIF4EBP1, ACTN4, SLC38A2, SRGN, RHEX, RAB13, H4C1, YBX3, IFNGR1, FTL, MPP1, ZNF768, ZMYND12, TEX9, TSPAN10, NR4A3, TMIGD2, ZBTB47, DNAJC2, KTN1, CELF6, DUSP6, LAIR1, PIK3R6, DNAAF4, SLC39A10, HPGDS, TNRC6B, ATP5ME, GSTP1, GOLGB1, APP, SACK1F, ARHGEF40, CAPG, MYB, PLXDC2, TSPAN13, LPCAT2, AIF1, HBA2, AFF3, PIK3AP1, NUCKS1, NRIP1, KLF6, HBB, TIMP2, ST8SIA6, RHOBTB3, PLXNB2, SLC24A5, CYBB, KLF4, RASGRP4, GNPTAB, DAPK1, PLK2, NME8, H4C4, MS4A7, TPSAB1, FKBP7, PPP1R26, FABP5, NHSL3, FGD6, DNAH10, IMPDH2, JUN, RASGRP3, ATP5F1E, TPST2, SPARC, GOLGA6L10, TUBA1A, MAML3, STX11, PEAK1, CFD, TARS3, TCF4, SPINT1, LST1, RGS1, ADAM28, CYRIA, MYOF, FKBP2, CST3, HSF4, JDP2, IKZF2, SH2D1B, CD101, FCER1G, AKAP19, SUOX, TCF7L2, MX1, PLCG2, TMEM176B, S100A6, SLC43A2, LRRC34, IL33R, GPR141, POLQ, BEST1, CD14, SPI1, IL4I1, IQGAP2, SOCS1, TYROBP, EEF2, PRKAR2B, NET1, HPGD, ANKRD55, HLA-DPB1, DENND3, CDCA8, PECAM1, TNFSF13B, CD63, FOS, IL18, NOTCH4, UBE2S, H3C2, ALDH2, JUND, PTCH2, PILRB, NHSL2, NUCB2, ITM2C, PALLD, PTMA, GOLIM4, CDK6, SPINK2, ZDHHC1, HMGB3, SERPINA1, PSPN, CXCR2

Column: 44161_2022_208_MOESM3_ESM.xlsx-CD8_T_cells_-_C0_DEG-CD8_T_cells_-_C0_DEG
Genes (30): GZMK, CD8B, GPR183, RAB27A, TXNIP, TC2N, ZBTB38, MCUB, SH2D1A, FYN, NIN, ZFP36L2, GIMAP5, GBP5, CMC1, PHACTR2, EOMES, SYNE1, RBL2, KLRG1, KLRD1, S1PR1, CNN2, MYBL1, DUSP2, IKZF3, CBLB, RAB9A, RHOH, LYAR

Column: 44161_2022_208_MOESM3_ESM.xlsx-CD8_T_cells_-_C1_DEG-CD8_T_cells_-_C1_DEG
Genes (98): RAP1B, ARL4C, TNFRSF1B, SYTL1, PTP4A2, CCL5, RUNX3, MYO1F, VCL, NHERF1, ADGRG1, YWHAQ, HOPX, IFITM2, TGFB1, KLRD1, CTSW, C1orf21, TBX21, ITGB7, CHST12, ANXA6, GZMH, GNLY, HLA-C, LITAF, CTCF, PPP1CA, FGR, BIN2, ITGB1, ZEB2, ABHD17A, SPON2, CLIC3, MYBL1, CAPN2, NKG7, EMP3, S1PR5, DIP2A, LAIR2, SPN, HLA-DPB1, FCGR3A, CCND3, CD99, PRSS23, RAP2B, C12orf75, ABI3, ADRB2, PTPN18, BATF, GNPTAB, DSTN, MATK, SSBP4, ANXA1, S100A4, ASCL2, GZMB, TPST2, CTSC, MYO1G, ITGAL, FLNA, EFHD2, KLRC4, APMAP, SYTL3, PLAC8, ARPC2, ITGB2, ZBTB38, PXN, RASSF1, SASH3, SH2D2A, CD8A, TGFBR3, LGALS1, CST7, PLEK, CD81, AHNAK, FCRL6, ACTN4, PLEKHF1, GNAI2, GAB3, LSP1, CX3CR1, SRPK2, FGFBP2, PRF1, SYNE1, TLN1

Column: 44161_2022_208_MOESM3_ESM.xlsx-CD8_T_cells_-_C2_DEG-CD8_T_cells_-_C2_DEG
Genes (262): PIM1, EEF2, NDFIP1, NPM1, GIMAP5, HNRNPA1, THEM4, RSL1D1, OXNAD1, MALT1, CRLF3, PFDN5, PEBP1, PAG1, ZC3HAV1, SELENOH, MDFIC, DGKA, GPR183, PLSCR3, C1orf162, THOC3, NSD3, TNFSF10, TRAF3IP3, ANP32B, BTG1, SAMHD1, ARMH1, SYNGR2, MYC, CUTA, HSPB1, PBXIP1, CNOT7, MT-ND3, PTMA, NPDC1, GTF3A, GIMAP4, FKBP1A, GIMAP1, ISCU, PTGER2, CCNG1, RGS10, UBA52, GIMAP7, TRABD2A, TMEM238, PSMC5, EGLN2, ADK, USP3, PRDX1, PNRC1, LIMD2, MT-CO2, EIF3L, HSPA8, SARAF, RASGRP2, CLDND1, BTF3, SNRPN, R3HDM4, PSMB4, ETFB, EIF3H, MT-CYB, SMAP2, COX7C, MAL, MT-ND5, TTC3, GATA3, CMPK1, SLC25A6, SPTBN1, MAML2, MT-CO3, TMEM204, MT-ND2, TIMP1, CXCR4, TPT1, DPYD, DARS1, MT-ND1, TSPO, TSTD1, CHMP7, SPOCK2, AQP3, SCML4, NCK2, CYLD, MAP3K1, PRDX2, IL27RA, LTB, ARID5B, TXNIP, PIM2, PPP1R2, ADSL, NSMCE1, NELL2, ITGB1, SERP1, C1QBP, ATP6V1G1, SYPL1, TAGLN2, CHCHD10, ESD, ARHGAP15, NAP1L1, CISH, NOSIP, CDKN1B, CCR7, EEF1D, ZNF217, EIF4A2, TAGAP, HSPD1, SERINC5, FBL, SMDT1, DAP3, LDLRAP1, EIF4B, STT3B, CNIH1, ST13, RGCC, CD27, COX4I1, CD48, FTH1, JUNB, S100A11, TMEM123, POLR1D, SEMA4D, IMPDH2, MIF, SRSF8, CAMK4, CCND2, VIM, SATB1, JAK3, APEX1, ATP1A1, TRADD, TLE5, FOXP1, H1-10, VPS51, RCAN3, NACA, CORO1B, NOP53, LSM4, IGBP1, TTC39C, NME3, IL7R, FXYD5, SF1, UBALD2, TOMM20, PIK3IP1, LTA4H, CD55, ITM2B, MCUB, LSR, TRAT1, HINT1, BIRC3, GIMAP2, EIF3K, GSPT1, NECAP2, ITK, CLNS1A, PABPC1, TKT, YBX1, LEF1, MT-ND4L, COTL1, FYB1, FAU, CITED2, PLCL2, LDHB, SOD1, CCNI, SORL1, TAB2, EIF5A, RACK1, INPP4B, PKM, OXA1L, HSP90AB1, ABLIM1, EEF1G, RIPOR2, TMEM243, PASK, SELPLG, LEPROTL1, EEIG1, GPX4, UXT, MGAT4A, EIF3F, PCED1B, TESPA1, BCL2, PSIP1, ALKBH7, NFKB1, ICAM2, ETS1, RAPGEF6, CYTIP, UBQLN2, CTSA, KLF2, TCF7, EIF3D, ATP5PO, PPP1CC, NME2, MT-ND4, SELL, GSTK1, NSA2, SH3BP5, TMEM106B, FLT3LG, CD82, EIF3M, EIF3E, PLP2, EIF2S3, PPT1, PPA1, FCMR, SRSF5, CD7, ISG20, MT-ATP6, S1PR1, SDR39U1, APRT

Column: 44161_2022_208_MOESM3_ESM.xlsx-CD8_T_cells_-_C3_DEG-CD8_T_cells_-_C3_DEG
Genes (178): ANXA5, NICOL1, CTSC, IL2RB, GAPDH, SAT1, GLIPR2, RNF19A, ITM2A, JUND, CD44, PTPN7, C12orf75, PSMB3, FOS, ARHGDIB, CLDND1, RAC2, NDUFA7, CLTB, PTPRCAP, UQCR11, SLC2A4RG, TMSB4X, GNG2, CLEC2B, PYCARD, LIME1, ANXA2, CBX3, ELOB, REEP5, CCL5, LYST, STK17B, TNFAIP3, ECH1, GZMK, UQCRQ, LGALS1, CCDC167, SEPTIN1, CD96, POMP, ROMO1, SIT1, ATP5PF, MT2A, SAMSN1, COX6A1, MT1X, HLA-DPA1, NDUFS5, SH2D1A, CLIC3, CCL4, AOAH, PRELID1, IQGAP1, ELOC, BLOC1S1, PLAAT3, SEM1, GZMA, PLP2, CD27, CORO1A, ATP5MF, GPR174, TMA7, SLAMF7, MYL6, PSME1, JPT1, COX6B1, XCL2, CD3D, ALOX5AP, NDUFA13, LDHA, TPM4, ATP5IF1, ARHGAP9, RAB8B, HMGB1, APOBEC3G, PSMB9, HDAC1, LY6E, CCNH, SUB1, CD74, ACTN4, HLA-DRA, DRAP1, HCST, SLA, UBE2L6, DYNLL1, CXCR3, PSMA7, HACD4, PSME2, PTMS, NDUFB3, STK17A, GYPC, DNAJC1, PARK7, UBL5, VIM, CRIP1, CST7, ATP5F1C, COX7A2, USP34, COX6C, HLA-DQB1, SRGN, GPI, TECR, COTL1, EML4, PET100, TXN, CD81, SLC38A2, MIF, TIGIT, IL32, HMGN2, GYG1, HMGB2, PSMB10, ALDOA, UBALD2, PSMD8, IFI27L2, NDUFB1, PSMB2, CKLF, IDH2, POLR2L, LAG3, ATP5ME, NDUFA3, ITM2C, CHST11, SNRPB, CD8A, ATP5F1E, DEK, COX17, H4C3, ARAP2, APOBEC3C, GNAS, PPP1R14B, CLIC1, HLA-DMA, HLA-DPB1, JUN, PTPN22, COX8A, HLA-DRB1, CTSD, COXFA4, ATP5MK, F2R, PRDX5, OASL, CD2, CASP4, PPDPF, CD69, PGK1, MXD4, COPS9

Column: 44161_2022_208_MOESM3_ESM.xlsx-CD8_T_cells_-_C4_DEG-CD8_T_cells_-_C4_DEG
Genes (137): PTP4A2, EFHD2, PIK3R5, MYO1F, ARL4C, GZMH, RABGAP1L, SAMD3, KLRG1, TTC38, TSEN54, FGFBP2, MAP3K8, PPP1R18, G6PD, MYBL1, BTN3A1, NKG7, PRKCH, KLF2, CCL4, CCDC69, ITGB7, PLAAT3, ABHD17A, ADRB2, PXN, S1PR5, HLA-DRB1, MYO1G, IKZF3, NELFCD, CTSW, FBXW5, DENND2D, BIN2, BATF, CD244, GZMB, ACAA2, STOM, MBP, CCL5, C1orf21, PTPRC, HLA-DPB1, ZBTB38, TBX21, SYNE1, ZEB2, ABI3, TLN1, FCRL3, RAB37, IL2RB, STK38, SLC20A1, ADGRG1, CHST12, SH2D2A, TNFRSF1B, ARHGAP30, LPCAT1, PARP15, UBE2F, CX3CR1, SSBP4, CMC1, GZMM, TOX, CD47, LITAF, FCRL6, STK10, RAP1B, PTPN18, VCL, ITGB2, MCTP2, LYST, GAB3, CALR, CTSC, ATP2B4, NFATC3, CD160, RNF4, KLRB1, MIDN, CEP78, APMAP, PTPRJ, PRF1, FYN, MIB2, C12orf75, PPP2R5C, PTGDR, PLAC8, DOK2, TPST2, TIGIT, IRF1, CDKN2D, SRPK2, KLRF1, FCGR3A, ITGAL, CYTH4, STAT4, ARHGAP25, FGR, PRSS23, UTRN, EOMES, CLIC3, ARHGEF3, CD300A, KLRD1, FLNA, HLA-DPA1, RASSF1, PYHIN1, SASH3, CST7, PLEK, NHERF1, USP28, CD81, ARPC5L, TGFBR3, AKNA, SLAMF7, AOAH, DGKZ, SRGN, PLEKHF1

Column: 44161_2022_208_MOESM3_ESM.xlsx-CD8_T_cells_-_C5_DEG-CD8_T_cells_-_C5_DEG
Genes (113): MIF, ATP5MK, TNFAIP3, CRIP1, FOSB, S100A10, NICOL1, REL, LGALS1, EMB, GAPDH, MT-ND2, MT2A, POLR2L, GPRIN3, CD52, TOMM7, COMMD6, ANKRD12, VIM, ATP5F1E, KLF6, COX6C, OCIAD2, BHLHE40, PPP1R14B, GZMK, COPS9, ZNF683, PET100, KRTCAP2, UBL5, ALOX5AP, PDE7A, FXYD5, SLC38A2, CD44, SAMSN1, PPP1R15A, TMSB10, ELOB, COTL1, CD3D, TMA7, JUNB, PCNX1, UQCRB, IL7R, LTB, COX7A2, SON, SLC2A3, CD96, JMJD1C, CXCR3, IFITM1, PAG1, KTN1, EML4, PLP2, SAT1, MCL1, CCNL1, EVL, CD27, JUN, NFKBIA, STK17B, TXN, LEPROTL1, RCAN3, NDUFA1, NDUFS5, OST4, DDX18, CD2, OXNAD1, COX6B1, ARHGAP15, COX6A1, FOS, ITGB1, PPDPF, HCST, S100A4, COXFA4, COX7C, UQCR11, COX7B, ATP5ME, NDUFB1, C12orf57, NCF1, ROMO1, FYB1, JUND, MT-ND3, PARP8, H1-3, DUSP1, TPT1, RGCC, S100A11, S100A6, CD69, CD7, EIF1, CCNH, H4C3, HINT1, ANXA1, CKLF, NDUFA3

Column: 44161_2022_208_MOESM3_ESM.xlsx-CD8_T_cells_-_C6_DEG-CD8_T_cells_-_C6_DEG
Genes (398): THEM4, SYPL1, NFKB1, NIFK, YBX1, A1BG, ADD3, NOSIP, TOMM7, GIMAP2, TRAPPC6A, EIF2A, TXNIP, PMPCB, SSH2, RSL1D1, SPINT2, TMEM204, ETFB, LTA4H, TIMP1, HSPD1, SMDT1, EIF3E, PPP1CC, RIN3, EIF3G, UBE2G2, NUP210, HSPE1, LTB, DOCK10, CD7, ST3GAL1, FBRS, RGS10, FOXO1, TXN2, EEF1G, CYTIP, PECAM1, ARL2, PYCR2, SPOCK2, CCNY, SERP1, ITM2B, ADSL, OXLD1, TRIM28, OGT, CD8B, USP10, CLNS1A, LEF1, ESYT2, TAB2, ST13, C1orf162, COX7A2L, BTG2, IFITM1, NACA, STX16, PDE3B, SLC38A1, R3HDM4, LSR, UBALD2, SELENOH, PABPC4, EPRS1, PEBP1, TMC8, PGK1, USP22, DCK, CD6, PPT1, GIMAP7, RGCC, HNRNPH1, MT-ND4L, OXA1L, IGBP1, H1-10, SEMA4D, ARMH1, CTSA, SMIM26, BTG1, APEX1, C1QBP, CACYBP, MT-CO3, PTDSS1, ICAM2, UBA52, CRLF3, BIRC3, NME3, MZT2B, CUTA, RGS14, MAL, S100B, HNRNPA1, ISG20, ATP6V1G1, LARS1, CCT4, TPP2, UGP2, SF1, ARL6IP4, LEPROTL1, VPS51, NUCB2, CNPY3, SRM, CHKB, TPR, PRDX2, SERINC5, ITK, CD48, PASK, EIF3K, PRMT2, NME2, UQCRH, EEF2, UQCRB, CHCHD10, CCT2, GIMAP1, STN1, PHF1, FBL, OXNAD1, UXT, EIF3M, C19orf53, PABPC1, GPX4, PIK3CD, PPA1, ATP5MC1, KAT8, MT-CO2, PLCG1, DDT, TMEM106B, MFNG, ATP5MG, DNAJA1, MLLT3, FOXP1, VIM, RIPOR2, USP11, PCBP2, RASGRP2, ATP1A1, TOB1, HMGA1, CNST, TMEM14C, ST6GAL1, ZNF22, NHP2, NCOA4, TGFBR2, HSP90AB1, CCR7, THYN1, AP1M1, EIF3L, ETS1, NAP1L4, RALA, TTC3, MGAT4A, RTRAF, AQP3, LINS1, IPCEF1, SERBP1, ESD, ARHGAP15, HSPB1, TMEM131L, NOP53, EGLN2, STK17B, PSIP1, CARS1, TRIM44, TXK, LIMD2, FCMR, EIF2S3, NPDC1, PLAC8, PACS1, TRABD2A, CNIH1, MED28, TOMM20, RHOH, IMPDH2, GTF3A, MT-ATP6, GIMAP5, TMEM243, MT-ND1, TSTD1, SLC25A3, HMGN1, RPA1, NDUFB5, TMEM238, GIMAP4, SELL, RAPGEF6, EEF1D, MT-ND2, FXYD5, EIF3I, APBA2, PCED1B, ZC3HAV1, MCUB, ATM, SUSD3, ABCE1, PIM1, DNPH1, CXCR4, BANF1, SCML4, BACH2, SMAP2, NFKBIZ, FAU, ATP5PO, ARHGAP45, LDLRAP1, NAP1L1, C12orf57, NT5E, SH3YL1, DDX39B, PURA, EIF1AX, PHB1, GRAMD1A, RAN, EIF3H, SMAD4, CISH, SECISBP2, FLT3LG, SLC25A6, IL6ST, CCNI, NSMCE1, SARAF, CD27, MAML2, INPP4B, TCF7, PAG1, OLA1, IL7R, DGKA, RRP1B, OCIAD1, CCS, BEX4, PTMA, NPM1, MT-ATP8, CCNG1, TKT, HPCAL1, PNISR, EIF4A2, TNFRSF14, SLC25A39, SLC25A5, HIGD2A, EIF3F, LAGE3, ZBTB25, MT-ND4, CD248, IPO7, CHMP7, RSRP1, ATP6V0E2, ZNF217, TPT1, ATP5F1A, ALKBH7, ABLIM1, PRKCA, PDCD2, CIRBP, MYC, GPSM3, BTF3, DYRK2, CD55, LSM5, MSL3, SRSF5, CAMK4, SIRPG, LDHB, PHB2, COX7C, LSM4, UBXN1, MT-ND3, TESPA1, FKBP5, RCAN3, COX4I1, CYLD, IL17RA, API5, SATB1, NPAT, CD5, RSL24D1, HSPA8, NBDY, MKRN1, YBX3, IL16, ESYT1, NELL2, STAT1, PLSCR3, LRPPRC, AIF1, SOD1, EEIG1, UBE2D2, SEPTIN6, FCER1G, CCT8, NDFIP1, NCK2, SNRPN, ORMDL3, RACK1, TRAF3IP3, SNRPA1, SORL1, ATP5PD, GCC2, PIM2, PFDN5, UXS1, UBQLN2, BCL11B, HDAC2, PDE7A, EIF3D, TMEM123, MT-CYB, NSA2, SPTBN1, KLF2, PCGF5, ANP32B, CCT3, JAK3, EIF4B, TSPAN32, HSPA9, ITGA6, ARHGAP4, PIK3IP1, RBMX, HINT1, PPP1R2, ACTN1, GYPC, ERAP1, RAB24, STT3B, SNRK, PRDX6, PRDM2, BCL2

Column: 44161_2022_208_MOESM3_ESM.xlsx-CD8_T_cells_-_C7_DEG-CD8_T_cells_-_C7_DEG
Genes (102): FLNA, CMC1, KLRD1, FDFT1, SPN, SLC75A1, RAB37, S100A4, RNF167, SSBP4, ABHD17A, KLRG1, FCRL6, LITAF, PPP2R2B, MSN, C1orf21, ACTN4, CISD3, PRF1, LPCAT1, VCL, GZMH, MACF1, CTSC, MIEN1, APOBEC3G, C12orf75, PDAP1, CX3CR1, TIGIT, GZMM, IFITM2, TGFBR3, HLA-DRB1, ARRB2, GZMA, HOPX, SUPT4H1, GSTP1, NKG7, DSTN, S1PR1, NDUFB7, TMED9, PLEK, TBX21, SH3KBP1, HLA-DPB1, UBE2F, ITGB1, PTGDR, GNLY, CTSW, ARL4C, BATF, ITGB2, SYTL3, AGTRAP, BTN3A2, ZEB2, CCL5, ABHD14B, ADGRG1, HLA-DPA1, ASCL2, ITCH, RASSF1, RAB9A, PPP2R5C, MYBL1, NHERF1, RAB18, EFHD2, GZMB, ADRB2, YWHAQ, PRDM1, RAP1B, PTGER4, XBP1, CDC42EP3, CD320, ID2, FGR, NFATC2, CST7, TPST2, CD99, PRSS23, FCGR3A, PTPN18, CLIC3, P2RY8, BIN2, PXN, MATK, S1PR5, EOMES, PLEKHF1, FGFBP2, ABI3

Column: 44161_2022_208_MOESM3_ESM.xlsx-CD8_T_cells_-_C8_DEG-CD8_T_cells_-_C8_DEG
Genes (199): STK38, TBX21, EOMES, MYO1F, CD247, PRKCB, RHOC, PIP4K2A, TADA3, CMC1, PTPRA, HDDC2, NBN, MAPK1, UTRN, IQGAP2, MIDN, GSTP1, MBP, GZMB, FCMR, MAPRE2, MATK, TPST2, NPRL2, AOAH, STARD3NL, PRKAR1A, MCTP2, UBE2F, IQGAP1, PLEKHF1, SLC75A1, ATP6AP1, KLRC4, FLOT1, PARP14, TGFB1, CD320, ANXA6, HERPUD2, CDK2AP2, PRKACB, AGTPBP1, DAXX, CEP78, KLRC3, NKG7, KLRC2, ADRB2, CST7, CLIC3, VCL, DOK2, FGR, JAZF1, MXRA7, DGKD, CTSW, RAB29, F2R, ATM, STK10, SH2D2A, RASA3, PLEKHA1, USP28, CCDC91, PYHIN1, RECQL, ADGRG1, CX3CR1, TGFBR1, ZAP70, SRPK2, G6PD, IRF9, CDKN2D, SLAMF7, CTSC, FCRL3, RABGAP1L, IL2RB, GNPTAB, LAIR2, OSBP, CD63, JAK1, LRP10, EFHD2, RASSF1, ARHGAP25, PTPN18, MTSS1, ARL4C, RSRP1, RFTN1, CSK, NFATC3, LNPEP, FYN, TTC38, NCR3, KLF2, SIPA1, C1orf21, PLEK, IVNS1ABP, IKZF2, KLRB1, MYD88, DUSP2, CD300A, KLRD1, ADAM8, ITGAL, ZFPM1, CYBA, VEZF1, IKBKG, FGFBP2, OGFR, ASCL2, KLRF1, ABHD17A, SPN, PXN, CAPN2, RAP2B, C12orf75, ARHGAP26, PIK3R5, S1PR5, LYST, GNLY, PLAC8, PRKCH, IQSEC1, SLC44A2, ATP2B4, LPCAT1, VAV3, LITAF, PTMS, PTGDR, CYTH4, IRF1, ZEB2, RO60, EP300, IGF2R, SYTL2, POFUT4, TGFBR3, CD160, CCDC82, INPP4A, ZNF22, MAP2K3, GNB1, GZMM, IFITM2, APMAP, ACADVL, FLNA, CD244, TMX4, SERPINB9, MYO1G, FCRL6, GZMH, PTPN6, ADD3, KLRG1, SERPINB6, IDI1, GNG2, SYNE2, RAP1B, TYROBP, PRF1, PPP3CC, PRDM1, SYNE1, CCDC88C, ICAM2, ITGB2, SUN2, AKNA, PRSS23, TIGIT, PLCB2, FCGR3A, CAST, HOPX, BRD2, SH3BP2, ARPC5L, ACAP2

Column: 44161_2022_208_MOESM3_ESM.xlsx-CD8_T_cells_-_C9_DEG-CD8_T_cells_-_C9_DEG
Genes (397): PSD4, TIMCC, SVIP, ILF2, COLQ, H1-3, MYDGF, PRPF6, MAF, RANBP9, EFR3A, CD69, CCR6, ICAM2, DUSP2, COMMD7, RAB8B, LCP2, FERMT3, IL18R1, MYBL1, SELENOK, LCP1, LGALS3, GSR, RCAN3, SEC11C, GOLGB1, STK17B, JAML, PUM1, CDK12, YDJC, SATB1, ELK3, NUCB1, RRP7A, ACO2, PRF1, BCL2, MAN1A1, ZDHHC12, HLA-B, NFE2L2, PAK2, CANX, S100A6, TRIM22, HPCAL1, CASP1, STIM1, GPR171, KLRB1, SYTL2, TXNDC12, HNRNPAB, YWHAH, PPA1, PPM1K, CCNH, PPP2R5A, KIF5C, RORC, GDI1, OSTF1, EMB, DDIT4, CHCHD7, M6PR, JUND, CNDP2, PBXIP1, SELENOT, MARCHF9, DNAJC3, TNFSF14, TMEM248, IVNS1ABP, NRIP1, STN1, CDC73, ATPAF1, HSP90AB1, TTC39C, MYLIP, BHLHE40, PDCD4, ABRACL, CYB5A, HNRNPA1, TLE1, SLC25A24, PPP1R15A, NEK7, EIF3J, IGSF8, SLC3A2, PABPC1, PDE4D, ZBTB16, LTK, H2AC20, KLF6, SLAMF1, JAK1, ELL, SLC4A10, MAPRE2, ARF1, RORA, PTMS, SLC2A3, TUBA1A, TPD52, TLK1, GSDMD, CD2, SORBS3, MYH9, AK2, ARL2, FAM3C, CMTM3, PTMA, GLS, SHMT2, FAM50A, EEF1G, LSR, SLC38A2, GCHFR, DNAJC1, PRRC2C, CKLF, MAZ, PA2G4, PKM, HPGD, TMEM14B, PHPT1, GLO1, ABHD14A, ATOX1, NCR3, CD40LG, SAR1B, G3BP2, CD6, NHP2, LPXN, TNFAIP8, HIF1A, INTS6, CERK, STK26, BCCIP, PHKB, SMAP2, GYG1, ETNK1, UBC, RAP2C, ESYT1, PIM1, MBD2, SMPD1, SPCS3, SH3GLB1, KLHL28, CD48, NUP58, STAU1, NEDD9, DGKA, TMEM273, TNF, DDX3X, SDF2L1, SRPRA, FKBP11, IFI27L2, YWHAQ, YIF1B, MAPRE1, TMEM123, HOPX, FOSL2, UBE2M, EML4, IER5, POLR1H, DPP4, ACTN4, LTBP3, MDFIC, JUNB, DBN1, YME1L1, PRR5, TNIP1, STXBP2, SYNGR2, NAP1L1, ME1, LDHA, LPIN1, UBAP1, ANXA2, CCND2, IDS, FKBP5, GNAS, CD96, TACC1, ERAP1, TBC1D31, PPP1CC, NDUFA9, PDE7A, ELOVL5, LFNG, GPR65, SRGN, SNX10, EIF4A1, ORMDL2, RHOC, NFKBIA, IL2RB, PARVG, CTSA, ROMO1, VSIR, TPT1, SARAF, VIM, IDI1, EHBP1L1, GAPDH, KDELR1, MT-ATP8, UBALD2, NFKBIZ, JUN, ITCH, LAG3, PLEC, CAPG, NCF1, PEBP1, THAP12, CSRNP1, SLC7A5, ZFAND5, AUTS2, HSPA4, PTBP1, ITM2C, ODC1, TMED10, HELZ, SIN3A, STARD3, TNFAIP3, PTPN22, PDIA6, MLEC, ACAA2, CLIC1, CD7, BCL2L1, PHACTR2, TP53I13, FLT3LG, CXXC5, NELFE, GBP5, GRAMD1A, RNF5, DYNLT3, FBL, ANTKMT, SEPTIN2, CTSH, NASP, MEA1, STK24, KLF13, CISH, NFKB1, IL7R, PCID2, ALOX5AP, EEF2, PLCB1, ERN1, YPEL5, SMARCA5, PARP8, MARK3, LYSMD2, SLK, TNFSF12, SH2D2A, VEGFB, TMED2, NR1D2, SPOCK2, RBMS1, S100A4, CCDC107, SLC25A6, MLLT6, ARL4A, CXCR4, MATK, DEF6, NMRK1, DUSP1, ARID5A, GTF3C1, SSR3, TC2N, CCT2, SESN1, SUPT16H, TPM4, IFNGR1, SMAD7, ZFP36, CEBPD, MKNK1, RAPGEF6, WDR74, GPR108, FMR1, FLI1, LST1, FKBP2, AQP3, SURF4, PLEKHA2, ATP1A1, PLP2, FAM177A1, SEC61A1, PRNP, EEIG1, SIRPG, REL, MBNL2, ODF2L, PEX2, PSMB5, IL18RAP, SLA, VPS36, MGAT1, ADD1, TMX4, TSPAN15, BTG2, ABCB1, ENO1, ZFP36L1, PGK1, HIVEP2, LPCAT4, COPZ1, TMEM14C, LAPTM5, RUNX2, PAG1, IL12RB1, HARS1, SOCS1, IGFLR1, C21orf91, IKZF2, FTSJ1, RAB18, HPRT1, CXCR6, PPP1R14B, PFKP, TMIGD2, PLXND1, ZDHHC6, PNP, PLCG1, LTB, YBX1, FOSB, CHST11, SLTM, NARS1, FOS
